Gene lists read by software from the paper's tables and supplementary files (Rummagene). Names were converted to human gene symbols, whatever the organism studied; row order is not kept.

Genes (80): THBS3, ANGPT4, CD3G, PRKCB, LAT, CHAD, CREB3L4, WAS, SMAD6, CCL20, PLCD4, COL3A1, RAC2, FZD10, CARD11, CFTR, IL2RG, THEM4, PPP2R1B, LEF1, LBP, CSF2RA, BMP2, IL15, VIPR2, IL10, PIK3R5, PDE4C, COL27A1, PDE1B, PIK3CD, WNT11, CHRM2, BAMBI, BMP8A, CSF2RB, IL6R, ITGA9, CCR6, NAIP, CXCR6, PLCB2, ADRA1A, CRLF2, HGF, IL7, CCL5, ITGAL, FYB1, CNGA3, WNT2, CXCL9, APBB1IP, IL7R, CD3D, HRH2, CD3E, BLNK, PIK3AP1, FGR, VAV1, CREB3L1, FZD3, RASGRP2, PHKG1, LCP2, ADCYAP1R1, RGS14, STAT4, ATP2B2, RELN, COL6A1, CARD6, PTPRC, ANGPT1, IGF1, LPAR1, COL24A1, LAMA4, FLT4
Column: 12864_2022_8331_MOESM7_ESM.csv--Gene
Caption: signaling pathways, 145 pathway genes, and 93 co-expressed lncRNAs (Pearson correlation ≥0.8) (Additional file **7**)  Additional file 7. The Pearson correlations between genes and lncRNAs

Genes (288): PDZRN3, NEU2, FOXE1, SACK1D, DIO3, CPNE6, LCN2, ALPK3, PLD1, PTGS1, TOX, KCNJ2, PAQR7, BHLHE22, RCN1, CERCAM, CLSPN, S100A4, P4HA3, SLC40A1, GAPT, OTUB2, CTPS1, ACKR4, TRIM10, CA11, SHH, KCNT1, C1QTNF6, CAPN12, IGSF10, PGBD5, NKPD1, CYRIA, GOLGA7B, NCALD, GNA14, GPRC5D, MPPED1, TYR, SLC7A5, SCARF1, PADI3, LY6G6D, IHO1, CITED4, DLX4, ANGPTL1, OTULINL, EDNRB, SLC45A2, BNC2, HOXA1, HOXC13, SPON1, CENPL, GPX7, GGACT, LRRC75A, C1QTNF12, TWIST1, RET, GUCY1A1, IL6R, ROBO2, SCN7A, TENM1, BMP2, SACK1C, CNIH3, DOCK10, PROS1, LIX1L, CRYBG2, BMP8A, IGSF6, ZDHHC2, RHOH, RGS14, PRSS12, FABP7, NOTUM, STMN2, SPARC, SEMA3B, IL15, LVRN, PDE1B, PAM, BCHE, SLURP1, SPN, OVOL1, EMX2, PDYN, GLIS3, GLDN, SLC30A1, MMP23B, PRR5L, LAYN, CUX1, LAMP3, CCL26, CELF2, POP1, SPINK7, KRTAP3-1, DLX2, MYRIP, SOX6, ZNF521, FAM167A, ELF3, TMEM255A, IL11RA, PTH1R, DLX1, TEX12, IFFO1, AFF2, REPIN1, SAMD11, DIXDC1, ALOX12, TCN1, ADIRF, PRRG3, APCDD1L, SCN9A, SCD5, ABCC4, FBN2, AHR, ASB13, COL1A1, UHRF1, LRRC17, RTN4RL1, TPPP, CGREF1, COL21A1, MPZ, DEPDC1, FZD10, C1QTNF7, LEF1, PADI1, LSAMP, DNASE1L2, IL18, SHISA2, RIMS4, MYL6B, LOXL4, TUBB2A, CREB3L1, ADAMTSL3, GNG4, ANGPTL5, GLT8D2, STK32A, STUM, EBF3, EDN2, OLFML3, GJB6, B3GALT2, PTCH2, OGN, TMEM35A, NPTX2, COL1A2, NRG2, CARD11, FHDC1, SLC38A4, PDE1A, TSPAN4, OSCAR, FADS6, FAM184A, PPIC, ITGBL1, CNTFR, TMPRSS2, PPP2R1B, LZTS1, ALK, CHAD, SRL, ECM2, DOK4, KCNMA1, SERPINF1, ANKRD37, DLX3, RIMS3, SP6, DNM3, ZC2HC1A, ESR1, ASPN, PDE3B, UBASH3A, WIPF3, TSPAN33, DUSP14, KIF1A, MYOM3, ALOX5AP, QPCT, MSX1, AR, MLXIPL, SLA, BMPER, RRAGD, SLC9A2, PRR16, SPEF2, MC5R, PLA2G7, BAMBI, RORC, SLC6A2, HSD11B2, TNFRSF4, KERA, TRPM1, MEX3A, SMAD6, ABCG2, MCTP1, IL7R, CYS1, CHST1, PCOLCE2, CADM3, ETV1, IL31RA, FOXN1, GSAP, SCUBE2, NNAT, CACNA1G, MEIS2, AUTS2, ACKR3, FGF22, GJB2, CASQ2, DACT2, PLP1, CBX2, STC1, HMGA1, WNT11, ADAMTSL2, MEST, IRAG2, DUSP2, CLEC11A, KIAA1549, CRLF1, MMP27, KRT35, NPW, GATM, LGR6, ARFGEF3, RNF19B, TSHZ2, ARHGEF6, AQP3, ADAM33, PLA2G2F, ELL3, MSX2, SCNN1G, ADAMTSL1, COL3A1, CAPN14, MAMDC2, EMB, CORIN, PROSER2, THBS3
Column: 12864_2022_8331_MOESM9_ESM.csv--Gene
Caption: A total of **9**  Additional file 9. Detailed genes of 3 clusters in the melatonin-treated group (MC1, MC2 and MC3)

Genes (1217): ABI3, TSPAN11, WAS, IHO1, PPFIA4, TMPRSS2, SLC1A2, ODAD1, SH2D2A, PADI2, TCN1, GPRC5D, CYRIA, PTPRCAP, TLR6, P3H4, COL13A1, CD300LF, DSG4, TNFRSF18, GIMAP1, ARRDC5, CD2, SPOCK1, COL5A2, HVCN1, PTPN7, SLC22A16, SGCD, LPL, SLC4A11, ADRA1D, B3GNT9, S1PR4, CENPL, SULT4A1, LMX1B, DCN, DHRS12, DIO3, SLC40A1, CLDN7, CA11, CORO1A, TRIOBP, RPTN, SERPINF2, NR1D1, PRRX2, ASB2, CATSPER2, GDPD2, RECK, UCP2, GPR155, TRAF3IP3, HHIPL1, SPTBN4, GPR141, ACADSB, ACOX2, QPCT, TSPAN4, HS6ST2, PDYN, NSUN7, ANXA6, GABBR2, LCP2, CLSPN, IL7R, PAEP, UNC5C, CAPN12, HOXD3, EDNRB, DGAT2L6, LCP1, WNT2, CDCA8, HIF3A, NCALD, SLC2A6, SPINK4, SSTR2, STC1, TNFSF14, KCNJ9, MYORG, IL20RA, TMPRSS4, MEST, WSCD1, LRRC17, LY6G6D, CSF2RB, DBP, SLA, ADIRF, PNMA8B, NPTX2, FCER1G, LY6D, SRL, GDF11, SLC6A14, CCBE1, SCIN, GNG4, PROSER2, DLX3, CFAP184, MMP7, CRYBG2, GRM7, PTGIR, LTF, SEC14L3, CES3, TBX5, SLC25A29, RILP, STING1, GPR39, ARHGDIB, GRIK5, CCSER1, GNLY, FERMT3, SV2C, HSD17B14, PLIN3, ANK1, ABCC4, STMN2, ABCA6, ACACB, TLL2, TMEM71, DAGLA, CSRNP3, DOK2, TC2N, AEBP1, DOK6, SNTA1, ADRA2A, PGAP6, STAT4, TSHZ2, ARMC12, ZFPM2, CRYAB, FAM217A, FZD3, CITED4, TNNT1, FAM78B, AKAP4, FAIM2, SP6, PPP2R1B, ALOX12B, MN1, REPS2, MEF2B, TOX, ELANE, HAPLN1, MYOM1, CD6, AIF1, ADAMTSL3, GKN1, IRX3, DLX1, IGFBP5, ADAMTSL2, AQP5, GPM6B, CELF2, OGN, NKPD1, SCN9A, BHLHE22, RRAGD, CFTR, NRXN1, LDHB, FOXO6, CSN2, GPR132, WNT4, CD3D, ST6GALNAC1, APLNR, SYCE1L, MC4R, TBC1D10C, PALD1, EMILIN3, NLRC3, SLC25A35, EMILIN1, FOXM1, ADA2, ANK2, MCOLN2, CA10, SNCG, RORC, MEIS3, ALK, KLHL14, PROS1, KCNA6, ALDH3B1, HOXA1, UCN2, ARC, LIX1L, ALDH1A1, EGFL6, STRC, NDNF, TENM3, SLC5A1, CACNA1G, CARD6, PTP4A3, TMEM255A, PTH1R, MSX1, SPINK9, CXCL9, SULF1, CPEB1, LAPTM5, ERC1, CARD9, MEX3A, NAV3, ANGPT4, ELL3, TMC7, GAS2L3, DBF4B, FABP7, CALN1, RAC2, KRTAP11-1, FSTL1, GASK1B, C1QTNF3, SELPLG, CHI3L2, DLG2, CRLF2, PRR16, RIPOR3, DACT2, SLC17A9, ARL15, IGSF10, AZGP1, RCAN2, PDGFRL, P4HA3, AQP3, LZTS1, CDHR2, LSMEM1, DACT3, SPRN, CROT, OTOP2, REPIN1, CCR4, NEU2, FMN1, THEM5, PPIC, SPATA20, PAM, TENM1, HESX1, TGFBR3, VTCN1, FBN1, SVEP1, UPP1, CRTAM, NRG4, DNAJC12, SEMA3B, TRPM6, MYRIP, SLCO5A1, ZC3H6, HACD4, FAM184A, HDAC9, COL8A1, PECR, KCNQ4, VAMP1, NKG7, TSPAN33, HMGA1, PFKFB4, GJA4, GFI1, KCNT1, EYA2, PADI3, KLK12, SPON1, MFAP5, GAPT, PROX1, GLT8D2, CD276, POFUT4, RNF19B, NRK, SHISA2, BCHE, NCKAP1L, FBLN2, COL5A1, ESM1, OLFML2B, ALPK1, CUX1, AOAH, VAV1, MYO1G, EBF3, KRT35, SACS, LIMD2, LPAR1, SLC26A9, COL24A1, COL26A1, SPN, GATA2, SLC10A1, KRT74, FAM180B, SLC6A9, ACSM1, IL3RA, RFTN2, CNIH3, ETV1, CPNE6, DPT, DPEP2, RCSD1, ICOS, FOXRED2, NRARP, RGS22, KRT10, ZEB2, YJEFN3, BMPER, RAB11FIP4, WNT16, HMCN2, CNGA3, CD5, CD40, TFPI, CARD11, ACE2, HS3ST6, ACKR3, CCDC160, PIGR, SH2D1A, LTC4S, PROC, MSI1, GPR176, PCP4, MMP27, CENPW, RET, SIDT1, HSD11B2, B3GALT2, PCOLCE2, CTLA4, HS3ST5, IL33R, PLA2G2F, CBX2, UHRF1, FUT7, PTCH2, SYN2, SLC28A1, AURKA, IL6R, EXO1, SLURP1, CD244, CELF6, C3, RUNX3, CDO1, C1QTNF12, MPPED1, SLC30A1, CTSO, SLC9A2, PRKCB, ENTPD1, HOXB3, SLC5A8, CCL22, GASK1A, MELTF, SLC16A2, TTLL10, BMP2, LEAP2, MAMDC2, STUM, CXCL11, RGS14, TMEM95, COL6A6, SAMSN1, CCR5, MDGA1, CDC42EP5, APLN, RTN4RL1, NOTUM, CLEC11A, ASS1, PLCD4, ADAM8, GPRC5A, FZD10, AHRR, NCF1, BMP8A, SNED1, BHLHA15, LEF1, MT4, GALNT12, PLCB2, LUM, CD80, CCN5, GJB6, PGM5, COL6A1, CADM3, ACTBL2, DOCK10, VIL1, OPRL1, PVRIG, GPX8, ADAMTSL1, ALDH1L2, ATP8B4, CD84, ACKR1, SCD5, ZNF521, POP1, ADRA1A, OVOL1, CHODL, ESR1, TNFRSF4, SGO1, PABPC4L, RAMP3, NPHS1, PLCE1, GMFG, BNC2, LAT, GJA9, ANGPTL5, CREB3L4, PIK3R6, TBC1D8B, HCN2, FKBP10, NAIP, GALNT16, KRT6A, CD53, VOPP1, RCN3, SNCA, MFAP2, PLA2G7, ATRNL1, NGFR, HTR2A, FAM167A, WNT11, PODN, CD7, CHRM2, KLK8, TMED8, THBS4, MSC, ITGA9, TIGD7, PTGES, LBP, EDN2, IKZF3, CYTH4, FBLN1, PTGFR, BLK, TRPM1, ST8SIA6, DHRS9, RUBCNL, FKBP7, JAK3, LYPD2, CSF2RA, HK3, RASA3, FN1, PPP1R1A, RGS4, SACK1C, ADCYAP1R1, PCSK1N, TNXB, ADAMTS9, ANKRD66, STPG1, DNAJB5, SLC27A6, SPINK7, TMTC2, PHKG1, FOXN1, ATP6V0A4, ROBO2, ACTG2, FXYD7, AUTS2, RINL, DOK4, IKZF1, TGM2, TSPAN32, PRDM16, HAVCR2, MAB21L3, GLIS3, DOCK2, KCNIP3, S100A1, EPB41L3, CTPS1, LSMEM2, PDE3B, FAM222A, ERICH4, GGT7, IGFBP3, PLD4, SOX6, RAB26, COL1A2, CLGN, OSMR, RBM20, RRAD, TMOD2, SCARF1, BGLAP, PDE1B, PRF1, TYROBP, RNF150, PLEK, PIF1, TMEM35B, SLC6A2, TYR, ICOSLG, CA4, RGS5, RBFOX3, SPON2, LETM2, MLANA, ARFGEF3, C7, SRPX2, THEM4, SLC2A4, OTUB2, CTHRC1, MFNG, APCDD1L, HCST, ANPEP, LYL1, GIPC2, SRMS, SYN1, NELL2, FCER1A, CDH4, KRT1, HRCT1, FAM167B, DKK1, ADAMTS15, GPR68, RP1L1, RASAL3, ADD2, CD3G, IL17C, PLXNA4, PGBD5, KRT36, CFB, CENPF, COL2A1, FADS6, LCN2, LPXN, FHOD3, S100A4, SLC35F1, GJA1, OSR1, CCDC88B, TREML2, ANKRD37, TIPE2, PIK3CD, PCDH18, COL3A1, SFMBT2, SPP1, MAN1A1, CLMP, ANO3, AVPR1A, ADRB2, EDA2R, ITGA4, PRRX1, S100A9, KCNAB2, POU2F3, TMEM114, HHIPL2, PLEKHD1, DIXDC1, CEBPE, SERPINC1, ENTPD3, ANO1, PLCXD3, PDLIM3, CCRL2, STAR, CRLF1, ITGBL1, COL15A1, KIAA1549, COL1A1, OSCAR, NFKBIZ, SLC2A12, ASPN, PER3, GPR35, OLFML1, GATM, CCN4, GPR171, TCHH, SELP, TRIM10, CORIN, GJB2, TLR1, BLNK, ELAPOR2, SLC7A11, PLAAT1, ANTXR2, TWIST2, ABCC11, KLHL13, SACK1A, CFD, HOXA2, DNM3, APOA1, CHAD, SIGLEC5, CERCAM, DEPDC1, SOX18, C2CD4B, IGF1, PAQR7, ERCC6L, WIPF3, CAPN8, TSPYL5, ANGPTL2, LMTK1, PRAM1, PTGS1, FAM114A1, TPPP, CD8A, PRSS12, TRPC6, LGR6, LYVE1, LOXL4, ALOX5AP, LOX, SELE, IFFO1, PRUNE2, CES4A, POSTN, PDE6A, PRIMA1, KLHL3, SLAMF6, CD248, NREP, GABRR2, VCAN, ANKRD2, ATP13A5, MEIS2, FAM221A, AFF2, MUC2, DNM1, C2, APBB1IP, SERPING1, GDF9, KRT77, MMP23B, FBXL22, CPM, ADAM12, PMAIP1, CFAP54, HDC, KCNN1, NNAT, TTC6, COPZ2, TMEM132C, GLYATL2, CREB3L1, SLC45A2, EFEMP2, PDE1A, KCNA3, CCDC184, KITLG, CD86, PAX9, SSC5D, RHOH, ZC3H12D, COL27A1, SLCO4A1, IL2RB, DZIP1L, MAT1A, NPW, EMILIN2, TREM1, TMEM252, ISLR, BMAL2, ACHE, PLIN2, C1QTNF2, FLT3, DIO1, EFEMP1, CNTFR, CEP55, ABCC9, ITGB2, CNTNAP1, COL21A1, GGACT, MUC20, SERPINF1, PGLYRP1, LSAMP, GRAP2, BMP8B, SAMD15, SAMD11, CNN1, MYOC, EPHB2, CNMD, PIK3AP1, NTNG2, PADI1, METTL24, C1QTNF1, ASB13, CLEC3B, SCUBE2, ALOX5, SCNN1G, TWIST1, FYB1, MGP, PRSS23, ITIH4, FLT4, MPZ, CCDC146, PIK3R5, DUSP2, AHR, OTULINL, CP, SACK1D, FAM13A, P3H1, SRGAP3, FGL2, CXCR6, TMEM52, DNAI7, TCAP, CARD14, TNFSF13, HPN, SUSD2, GLDC, CAMK2A, PI3, SAMD5, RIMS3, EMX2, BTK, NCF4, RPS6KL1, LRRC75A, ZC3H12A, RELN, CYS1, FLNC, COL6A3, IL10, ADAM22, PDE4C, KRT12, ACCSL, CX3CR1, CGREF1, PNPLA5, SLC6A20, STK32A, KLHL33, MRO, KERA, KRTAP3-1, KCNK12, C1QTNF6, FAM3B, VIPR2, ABCG2, GCSAML, KRT24, SRGN, CASQ2, SERPINH1, KLHDC7A, SLC7A8, OAF, ZNF181, TGM6, GREM1, TLR3, KLHL6, TUBB2A, PIR, HCLS1, MMP25, KLK9, ADAMTS2, JCHAIN, FAM149A, MAP3K7CL, TGM7, ADGRA2, CDNF, SH3BGR, CCDC80, CCN2, WFDC5, LRRC73, PYGM, CACNA1D, SIGLEC10, FGF22, GDA, GUCY1A1, PRRG3, FGR, S100A8, CD37, PTPRC, ADGRG5, SLC38A4, MSX2, PHF7, ACSS1, UBASH3A, KCNMA1, CCL21, MYOM3, SASH3, DAB2, SLC7A4, KRT39, IRF8, TLL1, CPXM1, KASH5, CNTN1, PRKCQ, CYSLTR1, SCN7A, ELF3, TPPP2, CDR2L, DUSP14, PLP1, AR, FBN2, PRSS22, FCGBP, FOLR2, MANEAL, TSKS, RASGRP4, NR2F1, LRG1, TPM2, HIVEP3, COL7A1, LGI4, PCDH12, IKZF2, OLFML3, SCNN1B, GNA14, ATOH8, SBSPON, LST1, CCL5, TNN, HNMT, MATK, SMAD6, SLC13A2, S100A7A, PRR5L, ATP2B2, CD48, CPA3, KCNJ2, IL15, TSPEAR, MCTP1, CAPN14, LPIN3, KIF1A, IGFBP6, BANK1, IL16, TCTN1, TMEM229A, CILP, PARPBP, STEAP4, FOXE1, FCMR, SHH, HSD17B2, LY6E, SIT1, LVRN, ZDHHC2, INPP4B, TMEM255B, ZC2HC1A, TMEM119, EVI2B, MYO15B, KDELR3, HEPHL1, MLXIPL, ADORA3, ULBP3, ITGAX, GGT1, IGDCC4, SP5, GJB1, IL18, OSR2, CD74, ACADL, IL11RA, ST8SIA1, THBS3, PRRT4, DDIT4L, KLK5, CD40LG, CRIP3, NUP210, PDZRN3, SIGLEC11, CREG2, TMEM200B, BAMBI, ACSM5, IGSF6, TDRD6, TRPV6, KCNJ8, GPA33, MYL3, HOXA3, DLX2, ZBTB8B, CCR6, B2M, HSD11B1, ANGPT1, SLA2, GPX7, SPDEF, LAMA4, IL31RA, COL6A2, IL17F, ALOX12, MMRN1, SCIMP, EPDR1, CHST1, DENND2A, FBP2, NUDT7, KRT4, LAYN, FAM81A, COCH, IL2RG, ACKR4, KRT26, NRG2, TERT, ANGPTL1, WNT5B, CADPS2, ADAM33, CLDND2, ABCG8, MUSK, AKAP12, TRIM40, BCL2A1, IL37, LRRC31, C1QTNF7, MATN4, SPEF2, FAT4, ARHGEF6, RGS11, FGF2, PM20D2, GPM6A, CPZ, MYO1F, FHDC1, PLS1, TMEM278, KRT18, LTB, CH25H, MYL6B, STAC2, OIP5, DLX4, SEMA6D, CHPT1, DCLK3, COLGALT2, SLC1A1, PLAC9, GLB1, NFATC4, TRAM2, TAMALIN, SLC16A10, IRAG2, CCL20, RBP2, ELN, SDR42E2, TESPA1, MASP1, HGF, CCL26, FLYWCH2, ADAMTSL4, CERS6, ADAMTS4, TMEM150C, RGS7, TEX12, RASGRP2, HTRA3, DIPK1A, PCOLCE, SEC16B, IL7, VSTM2L, LRRC2, PTGER2, KAZALD1, MTUS2, PDE7B, TM4SF5, KRT84, CD3E, RIMS4, RAB44, COL6A5, EMB, HRH2, ST6GALNAC2, PARVG, EVI2A, PLD1, KLK13, LAMP3, GOLGA7B, RCN1, SPARC, MC5R, TNF, DTX1, OCA2, NPHS2, FUT8, MTMR7, RGS1, NCKAP5, GABRP, PDE8A, ECM2, SLC28A3, HOXC13, GLDN, KCNAB1, TIE1, ATP12A, PTPN22, TGFBI, ALPK3, SLC7A5, HEPACAM, TMEM45B, SERTM1, TMEM266, WNT2B, RERG, SERPINA12, DNASE1L2, CNFN, GSAP, ITGAL, TMEM35A, SCTR
Column: 12864_2022_8331_MOESM5_ESM.csv--Gene
Caption: into anagen, catagen and telogen phases based on skin tissue sections and transcriptome data [**5**]  Additional file 5. Detailed genes of 3 clusters in the control group (DC1, DC2 and DC3)

Paper: PMC8848980
